Gene lists read by software from the paper's tables and supplementary files (Rummagene). Names were converted to human gene symbols, whatever the organism studied; row order is not kept.

Genes (55): CDH19, BTN2A2, ENTPD2, FREM2, PAPPA, OLR1, ADAM10, TNR, CCL25, FBN2, CDH15, KLK6, RELN, GPC6, ITIH2, GPC2, SMPDL3B, COL2A1, CDH11, DPP4, LOXL2, FBN1, FAP, COL13A1, MELTF, HMCN1, NRCAM, LYN, NID2, NTN3, CPD, ADAMTS7, PCDH15, PCSK6, CP, GPC3, CHL1, CD109, CDH10, LOX, SULF1, GPC4, MMP11, CLSTN1, COL23A1, LAMA3, ADAM19, AGRN, FAM20B, LOXL4, CXADR, COL11A2, PTPN11, MMP9, THSD4
Column: 41467_2024_47649_MOESM1_ESM.pdf-1-ASTN1

Genes (157): MMP16, IBSP, TNFRSF11B, KDR, ADAM17, PTPRG, AGRN, IMPG2, NPTX2, MMP13, SULF1, FGF2, PCDH15, SEMA3C, LUZP2, PCSK6, GPC3, QSOX2, VCAN, CHRNA4, SEMA3A, SCNN1G, BTC, PHOSPHO1, GRP, KIT, LOXL2, IGF2, IL2RB, MMP9, FBN2, LRP8, LYN, FNDC5, HMCN1, TREM2, TNC, AMPH, COL11A2, ADAM10, LOXL4, IL6ST, COL23A1, CLSTN1, COL2A1, WNT5A, CD276, COL20A1, GPC4, ITGA6, GPC2, LDLR, PAPPA, FN1, RTBDN, ENPP1, SMOC1, SPA17, NRCAM, ADAM19, SEMA4F, THSD7A, FAP, MSR1, NRG1, COL11A1, CXADR, SCUBE3, SORL1, CCL25, LOX, PDCD1, KLK6, FBN1, TGFB2, CDH2, CHRNA7, COL26A1, PDGFRA, MAN2A1, TGFB3, CDH19, DAG1, RELN, CHL1, TEX14, OLR1, CPD, ENPP3, CDH11, GPC6, ASTN1, LIFR, ABCA1, LAMA1, HEG1, KITLG, TNFAIP6, ACAN, LRP2, ITGA4, BTN2A2, SYT4, PTPN11, SEMA6D, CP, AMOT, PMEL, CDH15, COL9A1, POSTN, COL6A3, PDGFC, FYN, DPP4, PROM1, TFRC, SEMA6A, EPHA3, ADAMTS7, CEP55, CLCN3, SMPDL3B, CDH8, GNAQ, TNR, DBH, CDH4, THSD4, FGF8, INSR, LRRC15, IL1RAP, ENTPD2, PICALM, DLK1, NAV2, ITGAV, ASPN, GFRA2, MELTF, CD109, FRAS1, ITIH2, FAM20B, NTN3, NPTX1, CD83, MMP11, LAMA3, FREM2, CDH10, NID2, MET, OLFML2B, GFRA1, COL13A1
Column: 41467_2024_47649_MOESM4_ESM.xlsx-S1A-Unnamed_2

Genes (249): TGFB3, MERTK, ENPP1, CXADR, NID2, PMEL, MOG, ADAM9, LAMA1, PLAU, LUZP2, IL6ST, PTPRZ1, ITGA4, HMCN1, CSPG4, LIFR, CDH4, IGSF1, SERPINE2, IL1RAP, FGF1, SCUBE3, SMPDL3B, SEMA3A, GALNT1, CEP55, P2RX7, L1CAM, AQP2, AQP4, CD276, TRPV1, CD83, WNT5A, CD163, HEG1, ITGA6, FLT1, TREM2, ITGA3, GNAQ, GRP, ENTPD2, SCNN1G, SCARA3, JAM3, NAV2, FGFR2, SYT4, PAPPA, MSR1, THSD4, THSD7A, AGRN, OLFML2B, NTN3, CD109, SEMA7A, CDH15, DBH, ITGA1, MELTF, COL15A1, PDGFC, COL2A1, FBN1, TNC, GLG1, RELN, VCAN, TNR, LDLR, KIT, TGFB2, FGF8, BMP7, DLK1, SLC11A2, LAMA3, ACHE, SEMA4F, LYN, FAP, NPTX1, PLXNA2, NRG1, AXL, BCAN, PTPRC, COL11A1, ADAMTS9, PXDN, SPA17, LAMA2, COL26A1, PDGFB, LOXL4, COL8A1, IL17RB, MMP13, GFRA2, PKD1, COL11A2, COLEC12, IL13RA1, ADAMTS2, PRL, FNDC5, PICALM, OLR1, BTC, IMPG2, COL20A1, NPTXR, GPRC5B, CLCN3, CHRNA4, FBN2, ASPN, GFRA1, VWF, IGF2R, CDH10, TNFRSF11B, AMPH, LTBP2, GPC4, IBSP, FREM2, B3GAT1, LTBP1, F13A1, LOXL2, COL5A2, PCDH15, CDH11, ERBB3, COL5A1, POSTN, SORL1, PDPN, ENTPD1, MMP11, VCAM1, COL14A1, SEMA4D, ADAM17, LOX, CDH19, ADAM10, PROM1, WIF1, FN1, MMP16, ABCA1, MMP24, NRCAM, LRP8, GPC3, CD44, SLIT2, CHL1, CP, CDH8, NTM, DAG1, AMOT, MMP9, TF, COLQ, CDH3, LRP2, NCAM1, IGF2, TNFAIP6, ALCAM, CD4, RTBDN, ENPP3, COL4A5, ASTN1, PDGFRA, QSOX2, FGF2, MET, CRIM1, SMOC1, SULF1, ABCG1, LAMA4, ADAM19, FRAS1, SEMA3C, FAM20B, COL12A1, SEMA6D, PTPRG, THBS2, DPP4, COL9A1, HSPG2, THBS3, ENPP2, PDCD1, INSR, NPC1, SEMA6A, MMP15, ITGB4, CLSTN1, COL5A3, ACAN, FCGR2A, CPD, NPTX2, IL2RB, GPC6, KITLG, ITGAX, BTN2A2, NCAN, PLAUR, CCL25, PHOSPHO1, EPHA3, PCSK6, ATRN, PTPN11, ADAMTS7, CHRNA7, KLK6, CLEC2D, TFRC, FYN, GPC2, LAMA5, CDH2, LRRC15, ITGAV, COL13A1, MAN2A1, GRIN1, COL6A3, TEX14, ITIH2, LAMC1, KDR, COL23A1
Column: 41467_2024_47649_MOESM4_ESM.xlsx-S1B-Unnamed_2

Genes (2267): SCNN1G, CD3D, ANXA3, CDK2, CCDC80, SLC12A2, TRPC4, NGLY1, GOT2, WNT5B, AEBP1, EMILIN3, MAG, CA11, TECTA, LUZP2, WNT7B, EPPIN, IL10RB, LRRN1, BCL2L11, ITGA11, C9, TNFSF14, CDH13, COL5A3, CMTM7, KRT10, HM13, AMELX, CD44, C1S, ARG2, GPT, MAP3K5, HPN, SLC6A2, CXCL3, ITGAX, SLC4A4, PCDHGA12, SCG2, S1PR1, CRIPTO, CXCL1, APOD, TLN1, JAK3, SRPX, ACE, SNCA, IL11RA, CISH, LY96, LRFN2, ARF1, CDH2, LAMB1, FRZB, MPO, PRL, CYBB, CCL1, PSEN1, RAG2, FASLG, ICAM4, CCL3, CTSL, HYAL1, CD5, ROR2, MFAP4, SLC6A3, LRCH3, C4A, BSN, ITGB4, CD34, CLMP, DDR2, HP, BTNL2, TMPRSS15, CXCL6, PGLYRP1, CAPN2, CCL24, SLIT1, NTM, SHC1, ENTPD2, SLC1A2, TNFRSF13C, KLRB1, SFTPD, IGF2, TIMP3, MSTN, NOS3, CD276, MYOC, CTSK, SULF1, ADAM2, REG3A, PGLYRP2, TMX4, CRK, CEACAM6, HHIP, PTPRC, STX2, IL23R, MFGE8, LRRC8A, MMP28, KL, COL8A2, XPNPEP2, S100A3, LOXL2, PLXNA4, LDLR, APOH, GSN, SPP1, RAMP3, CD200R1L, ABCC6, ITGB8, OLR1, ITGA1, APAF1, JAK2, KRT19, PRTN3, ABHD18, HSPA5, PGK1, CD99L2, MELTF, TPBG, IL5RA, GFRA4, CDH15, MMP1, ENTPD1, TNN, ATRN, LYZ, BST2, IL18BP, ENDOD1, LIF, H2BC21, CTRL, POSTN, COL19A1, TGM2, SPRING1, VAMP7, ZPLD1, VWA7, CXCL12, IL33R, MSLN, CPA2, CCDC3, IGFALS, WNT16, HMCN2, EMB, DLG1, BCAM, ULBP2, COL2A1, SLC7A2, COL9A2, CHADL, CD24, STC2, SRPX2, CD101, PDGFRL, LGR6, KRAS, ADORA2B, CD6, PTPRZ1, POFUT4, ROBO2, ADAMDEC1, MMRN2, CLEC7A, CTLA4, ADAM19, CCL20, CASP4, CD209, FZD1, KLRG1, ADAM15, BTLA, AGRN, VWDE, FAM171A1, WNT1, C4BPA, FBLN5, FLOT1, SELP, F10, CD274, LIPG, FCMR, PLXNB3, GSR, PLXDC2, ATP6AP2, GPC5, GDF11, CLEC17A, LHB, EPHA2, SERPINH1, CCND1, IGFBP2, NAGLU, DSG1, FSTL4, TNFSF8, CLUL1, ANGPTL6, LAIR1, MMP10, LAG3, S1PR2, ADCK1, CD99, PLXNC1, VLDLR, LRRC17, IGSF10, ICAM1, TINAG, LGALS9, SCUBE2, FGF13, IL13RA1, OLFML2B, KLK8, CD38, MDM2, CXCL5, REG3G, COL4A5, BECN1, MST1, ERBB2, UCN, TSPAN15, CDH4, CLEC12B, TLR4, F5, TRPC6, DBH, LRRC3B, CTTN, DDX53, NPC1, MXRA8, LRP8, LTA, PVR, FSTL3, NRXN1, ATP1A1, FGF5, CD40, LPAR1, BTC, COL26A1, VAMP5, SLC4A2, DAG1, TLR2, NTNG2, APOO, KRT5, TLR9, ADAMTS8, CCRL2, LAMA2, SGCA, FLRT1, HSPG2, NPY, CD93, TNFSF13, PON2, MATN4, SIRPG, NPC2, ANXA9, TF, IMPG1, KLRF1, CD72, SERPINA6, C1QA, MMP25, SPINK13, LAMB2, MCAM, CILP, FGG, SLC43A1, PCOLCE, ABCC1, S100A16, ANGPTL8, SBSPON, IL2RB, HYAL4, SEMA3G, PRG4, SMC3, WNT7A, PLA2R1, LMNA, C8B, TRPV4, RAET1G, TLR5, ICOS, CCR9, ACHE, LMAN1, CRELD2, NLGN2, SCARA5, AHSG, TRPV1, OBSCN, CAT, ADAMTSL5, ADAMTS13, CDCP1, SERAC1, SEMA3A, ENOX2, EPHA5, ENG, CXCR1, ADAM17, HAMP, LBP, RAB11A, EMILIN1, EFNA5, SERPINF2, CRTAP, CLEC12A, LEP, KCNE2, BTN1A1, GPC3, AFP, PAPLN, WNT11, S100A10, GRN, COL10A1, GPLD1, OTOA, CLU, PTX3, TREML1, THY1, PTGS2, NTNG1, CD1E, A2M, DSPP, ITGAE, ANGPT2, PODNL1, IL34, DHRS13, ITGA4, ZAP70, COL9A3, KLK7, JAG2, LRFN3, C1QB, HAVCR2, SYP, TNFSF4, CDH19, ISLR2, CTSV, GHR, GSTO1, RETNLB, P2RX7, LGI1, MIF, COL25A1, MZB1, TNFAIP6, TNFSF10, RSPO2, CXCL14, CHAD, RTP2, TNS1, CASP8, DNAI2, CPQ, KCNC1, AQP2, ISLR, NCR2, MATN1, UCN2, GRP, TCHP, CD53, NOTUM, FST, CELA2A, GFRA3, SFN, FCGR3B, ST14, CTSZ, RAG1, FKTN, IL21R, IRAK4, LRFN5, NOG, IGLL5, SLC16A2, NCAM1, PLSCR1, CTSF, LRG1, SLC46A1, ACKR3, LIPC, SERPINE2, GYPC, EGF, FCN1, EMP3, IL17A, ITGA2, TGFBR2, VGF, CSF1, METRN, LOXL3, PLAUR, SLC44A1, PKHD1, GAPDH, ADAM8, IGF2R, ANK3, ROBO1, ITLN1, ANXA4, NTN5, FAM20B, PODN, COL16A1, KLKB1, IGF1, IL1RAPL1, DKKL1, CNTN2, M6PR, IL17D, SFRP4, PANX1, LAMP3, SCNN1A, TIMP1, HHIPL2, PLOD2, BCHE, ANO6, PLXNB2, TEK, IL1R1, MASP1, DLL3, IHH, APOE, CES4A, CD28, NRTN, KRT1, COL12A1, FGL1, IBSP, FZD4, TYRO3, PLXNA2, HSP90AA1, MANF, PACC1, EDIL3, LGALSL, ABCA7, ACP5, NPTX2, CANX, AGTR2, C14orf93, DLK1, FAM180A, SFTPC, PPIA, LOXL4, TMEM25, LCAT, CR1, AJAP1, GPC6, CSF3, SULF2, CTSC, PRKCA, KIR3DL2, FURIN, ANXA6, INHBB, CORIN, CASP7, SEMA3F, HSPB1, GPC4, AGT, ARSB, CCL22, SLIT2, SLC39A6, NRCAM, CHRDL2, COPA, NELFCD, TSPAN32, IGFBPL1, PCSK5, ADAMTSL1, MUSK, COL4A3, AQP4, ALPP, SERPINB3, COL7A1, CDKN1A, FNDC7, FGB, CD1B, HMOX1, MRGPRF, KCNA1, GDF6, ESAM, CTSG, COL18A1, CHRNA4, GLB1L2, SLAMF7, NTRK1, CASR, CST8, CD37, CCL26, CD68, MMP9, IGFBP5, WNT3, ADM, WNT8A, CD9, CRIM1, IGFBP1, MMP7, GDF10, CPA5, EGFL7, PRLR, COL5A1, ADAMTS10, SEMA6A, COL6A2, COL27A1, LRP4, HDGF, AMH, PAPPA, KISS1R, KLK3, AMBN, FGF3, APCS, CAMP, SELPLG, LUM, ADAMTSL4, POMT1, LRRC32, TNFRSF18, GDF5, ANTXRL, MEGF9, SCARB2, S100A6, GUSB, FNDC5, PIK3CA, SLC38A1, EGFL8, PRELP, CDH6, F9, CLEC9A, TNFSF9, VEGFA, TERT, C6orf120, NUCB2, P2RY12, SSC5D, VIM, WNT8B, TRIL, CXCL10, SPHK1, CCR8, KRT14, ABL1, LRRTM1, SOSTDC1, SLC39A10, SLC6A1, CELA1, CSF3R, ADPRH, S100A7, IL22, GNPTG, IL2RG, IGSF8, EPO, LEPR, QSOX2, SMIM1, ATP1B3, IL33, VAMP4, NPTXR, CALML5, LYZL6, DUOX2, F3, MMP11, SERPINE1, ABCB1, CTSS, FGFR2, ZDHHC5, RPS6KB1, ENOX1, GDF2, RC3H2, USP14, NRG2, TREM1, NPNT, CD151, AGTR1, COL4A2, PSAP, TREM2, CCL5, AZGP1, FAP, POTEF, REG1A, MAPK3, ANGPT4, SEMA3D, COLQ, IFNGR1, WNT2, CHUK, ITGB1, GFRAL, UMOD, IL16, MUC16, SGCD, OSMR, CD300A, ST3GAL4, PCYOX1L, THSD4, SLC19A1, FLNA, LHCGR, ANTXR1, PLAT, NHERF1, NPPB, SPINK4, SVBP, INHA, ADORA2A, CD33, ERAP1, SGCG, KIR2DL3, F7, PLTP, CLEC4C, ZYX, BTN3A2, TGFA, BCAR1, CD55, FETUB, AAMP, SELL, IL12B, GP5, LAYN, ANGPTL1, AIF1, NRG3, SEMA4G, NLRP3, OSM, PLXNA3, GPC1, SLC2A13, DHRS4L2, TPM1, OLFM4, OLFML2A, GLT1D1, ERBB4, SGCE, NEDD9, CDH10, TGFB1, IGSF21, FREM2, TREML2, NUCLEOLIN, MBP, MMRN1, SOCS3, PHB1, HMMR, MRC1, WNT9A, FBLN7, DAND5, MAMDC2, A1BG, CDKN1B, TNF, DKK3, CPM, VWA5B1, PMEPA1, TTR, PRSS1, CST3, CSHL1, FLRT2, TSG101, IL11, SEMA7A, RECK, KCNH2, IGFBP6, ULBP1, IL2RA, CD86, C1QTNF2, CXCL11, JAM2, CX3CR1, KIR2DL1, COL4A6, FGF9, HLA-A, CD244, CD84, SCNN1B, CD248, NCAN, CSPG5, DSCAML1, HGF, CYB5D2, APLP2, WDR13, VIP, SLC39A14, PEBP1, PAM, PDGFB, UNC5C, BMP2, PTGER4, HFE, CCL7, HEXB, HEG1, PRKCD, RELN, HPRT1, F13A1, LRRN3, PTPRK, NODAL, CALR, KLK1, FCRL1, TNFRSF1B, TSPAN14, TGFB3, RTN4RL2, LY6D, ABHD15, RTP1, VEGFB, CD164, CEACAM8, SCARB1, SCUBE3, SPN, COLEC12, SLC4A1, SSC4D, ITGA9, SLIT3, SUSD2, RHOB, NTRK3, AXL, LAMA5, DPT, SCUBE1, CLDND1, SIGLEC1, CLEC2B, SELE, TLR8, LPAR2, COL17A1, PLA2G1B, SEMA5A, TNFRSF1A, LRRC24, HLA-DQA1, GDF7, AOC3, CDSN, LEFTY1, TNFRSF9, ADAM30, FCGR1A, LGALS3, GPI, ADAMTSL2, LRIG2, GFRA1, NOTCH1, MSR1, ULBP3, NLGN3, TNFSF18, CLSTN3, PSAPL1, WNT9B, POMZP3, EPHB4, RAET1L, CACNG2, BGN, SCGB1A1, TYRP1, COL11A2, LCK, C1orf54, CTHRC1, CD200, CDH9, CEACAM5, NICOL1, SIGLEC5, CXCL8, SMPDL3B, VEGFC, IFNA2, KIR3DL3, GC, ZG16, F12, FREM1, PLXNA1, KDR, VNN1, KLRC2, TNFRSF25, TIGIT, TMEM8B, FKRP, PMEL, GBA1, MUC5AC, ATP12A, MGAT4A, MMP16, ADAMTS12, HBEGF, GRIN1, RTN4, ITIH2, DCHS1, IL5, APOB, P2RY1, APOA4, ISG15, TNFSF12, GGT1, PTGFRN, IL3RA, C1R, LTB, PLAU, TBL1X, EFNA1, RALA, TFIP11, MS4A1, NOTCH3, PRSS23, FCER2, TLL1, TPO, FOLR3, PKM, PRSS3, CD48, TUFT1, RTBDN, S1PR5, IL10, LRP11, IKBKB, CEACAM1, TTN, CRYAB, LY6G6C, ABCC4, PPIB, NXPH3, CD80, OC90, CCL25, SLC34A1, KIR2DL4, CD7, KRT18, B2M, PPFIA4, ELFN2, OPTC, TNFRSF4, LAMP1, SLC22A16, HYAL2, LRP2, SERPINF1, ALK, PON3, SERPINB9, DCSTAMP, RTN4RL1, ADAMTS20, ASAH1, BMP5, THSD7A, NTRK2, SERPINB12, TCN2, CD207, GPC2, PLEK, C1QTNF7, SLC36A4, CD163, KLK6, ANXA5, ACTN4, RAMP2, UQCC6, GZMB, CAV1, CALCA, CPA4, PTK7, COL1A1, IL17RB, VWF, CHRNA7, PRSS27, DCBLD2, GFRA2, APP, CSN2, MET, OLFM1, MASP2, TRPV2, TNFRSF10C, CD27, LGALS1, LY75, PFN1, MUC17, CX3CL1, FGFR3, CSF2, ECM2, KITLG, KCNQ3, VCAN, RNASE1, NID2, ADGRL2, BMPER, SERPINA5, BTNL8, PXN, LAMP2, CXCR6, DUSP1, ENTPD6, CYCS, PCDHGA9, C15orf61, LRIG1, LYPD6, HLA-DRA, COL28A1, HSPA4, NTN3, PTGDR2, CEL, ARSF, CSF1R, ALB, PDIA4, FGFBP1, CLPTM1, IL9R, SPON1, HLA-F, LNPEP, IL1B, COL6A1, IL7R, CD200R1, MUC20, HLA-E, P4HB, SERPING1, PLET1, SLC43A3, EFEMP1, COL9A1, MMP15, LY6G5B, HABP2, SERPINB8, ALDH1A1, PKD1, FCER1G, KLK4, SLC3A2, ANGPTL7, RAMP1, SRC, ELN, SLC38A6, CDH5, CD79A, HAPLN1, HTR3B, KCNJ3, AZU1, ANXA7, SEMA5B, ADAMTS17, NTF4, LRRN2, GJA1, RAF1, FAM3A, CASP3, COL13A1, NMB, ENPEP, DDR1, CCR4, PDGFC, SEMA3C, AMELY, SMPD1, ADAMTS14, COMP, RELL2, CXCL13, STX4, LAMB3, REG1B, IGSF1, CASP1, CCL27, ITGAL, SIGLEC7, CCL17, EDA, GHSR, CMA1, NCSTN, GYPA, CD226, SLAMF8, CD247, SLC45A4, WNT10A, KERA, POMT2, VTN, CALCRL, SELENOP, HCST, SPINT1, ART1, IL12A, IL27RA, STRC, VSTM1, NOS2, CFDP1, EPRS1, INSR, IL4I1, NCR3, SHBG, LTF, ADRA2B, INHBA, ITGA10, PPBP, PTHLH, FCGR2A, TMC1, CD58, RAC2, FLRT3, NTF3, XCR1, CDH11, LOX, FOLR2, AKT1, GPHA2, LINGO2, SLC46A2, PGC, MICA, P3H2, CD160, ITGA8, PTH, ARSA, FN1, GPNMB, CCBE1, GREM1, SERPINB2, VCL, P4HA1, VASH2, CTSH, XCL1, AQP5, CXADR, ACE2, DMKN, SFRP5, CADM1, FLT3LG, BDNF, KRT4, MICB, TFRC, CXCR4, TEX14, MAP2K7, CSF2RB, EMP2, METTL9, LILRA1, PCSK9, CFLAR, LY9, PI15, TAC1, SDCBP, TNFSF15, DPP4, LRFN4, PLOD1, CD22, COL20A1, STIM1, HTRA1, PCSK6, RAPSN, C3, AGO2, SDC2, IFNB1, ERP44, MAPK8, MMP13, INHBE, IL18, GNRH1, PDIA3, TECTB, CRP, SPOCK1, SERPINC1, CSF2RA, ANPEP, INTU, APMAP, APOM, GFOD2, GDNF, ERP29, TIMP4, CES3, ERMAP, PTPN22, CD163L1, VSTM4, RSPO1, CCL2, SEMA4D, SLC9A3, SPA17, JAM3, HMCN1, LCN2, NTSR1, TMX3, IL17RC, OLFM2, CLEC4A, MAPK1, PI3, WASL, ITFG1, LYN, CD180, APOC3, RPSA, ITGB3, TUBB4A, PLXNB1, CD79B, ACTG1, FGF10, CLTC, PI16, SIRPB1, MUC2, NCR1, SERPINI2, CD47, ABI3BP, AMIGO2, PMP22, IL1A, UPK1A, RARRES2, LRRC15, CHRNB2, CD19, ITM2B, UMODL1, SFRP1, LRP12, NID1, ARG1, PPT1, DHRSX, CADM4, IFI30, RHOD, TJP1, EDN1, NPPA, EGFR, SCG3, BLTP2, HSD17B13, FGR, LILRB2, LGR5, TNFRSF10A, DCBLD1, DPP7, NDP, LECT2, F11, SPP2, VPREB1, PLXND1, PCSK2, KCNH5, MERTK, DUOX1, FBLN2, SORCS1, LAMC2, BTN2A1, LY6G5C, PRSS8, FCGR3A, ARSI, SMOC2, DEFB103B, IL1RN, PTPRS, INS, ITGA2B, ADAMTSL3, CD81, NEU1, ADGRE5, LGALS3BP, PGLYRP4, PTPRB, SLC12A9, TNC, HLA-DMA, ACKR1, FGF4, GNAQ, HILPDA, NELL1, BACE1, GCG, SMOC1, TYROBP, DEFB4A, FGFR1, CD82, C1QC, TYR, LINGO4, RTN4R, COL6A3, RAET1E, AMPH, MUC1, S100A9, TIMP2, C1QBP, RIGI, AQP11, GDF15, IGF1R, NLGN1, MAN2A1, CPZ, DSP, SCN5A, HPGDS, IL4, PROM2, OTOG, VAMP1, NGFR, PA2G4, PRG2, ATP1B1, TGFBI, SOD1, CDH3, CRLF1, CPB2, ANO5, COL8A1, MEPE, ANGPTL3, MTCL2, RDX, TNFRSF8, HLA-DRB1, IQGAP2, LINGO1, FGF2, GJD3, IDE, MYH11, IGSF3, HSPB3, BMP15, CNTFR, MMP12, PRNP, IL18R1, MMP8, VWA5A, NOTCH4, AKR1B1, MXRA5, BMPR1B, GAST, PDIA6, CEP55, MATN3, TLR3, MR1, P3H1, LAD1, LTBP1, TSHR, CD59, CA9, KRT8, IMPG2, CTNND1, TIAM1, MAPK14, FCAR, CPN2, FOLH1, SDC1, CALU, SERPINI1, OMD, GFAP, ADA, ACVR1, MOG, NGF, PCDHGC5, ANXA2, FRAS1, NLGN4X, CD109, PCOLCE2, PTK2, CA4, MATN2, COL1A2, PTPRT, MFAP2, FYN, MSN, MAN2B2, FCGBP, SPARC, SERPINA1, LPO, TNFRSF11A, IL23A, CD46, GLRA1, CCL21, CSTB, PGF, MBL2, CTSB, CCL13, LTBP3, PXDN, COL22A1, AMOT, QPCT, EREG, SLAMF1, GRIN2B, PLBD1, IL2, PCDHGC3, MUC5B, C1QTNF6, ADAMTS18, THBD, RHOA, PODXL, HAPLN3, FCRL2, STEAP4, EPDR1, CLCA4, IL7, CFC1B, H1-1, GRIA1, FMOD, CBLN3, BTN2A2, NRP2, VAMP3, CBLN1, POMC, PCDHGA8, USH2A, IFITM1, FCRL4, EPHA3, AMTN, RBP3, ANG, EIF2AK3, CCDC134, LEFTY2, DNASE1, LRP1, CD1A, PDGFD, GP9, ITIH1, PLA1A, P2RX4, CBLN4, ADAMTS15, TLR6, FGF18, SORT1, BSPH1, HLA-DPB1, SLITRK6, CCR1, TSPAN8, CCR3, PECAM1, ELFN1, GPRC6A, IFNG, TLR1, CD8A, TNFRSF10B, MX1, GRB2, MGP, SORL1, SST, PROM1, PON1, LRRTM4, XYLT1, TNFSF13B, FGF8, CLCF1, FGFR4, TLR10, COL24A1, IL6, MUC4, ITGBL1, SIRPA, CLCN3, ACKR2, MYH9, TPSAB1, CD14, MME, AOAH, CCL11, ACTN1, TSPEAR, SLPI, PTPN11, IL10RA, EFEMP2, THBS1, DNTT, TFPI2, VWCE, PCDHGB1, HPSE2, IGLL1, CR2, NTN4, ABCB11, INSL5, IL15, SPINK5, MMP2, FCRL6, HAS2, SHH, LGALS4, KAZALD1, PPFIA2, TNXB, ENPP2, LPL, HLA-G, SYK, KLK11, RET, TWSG1, PTN, GDF3, GAL, IGFBP3, DMBT1, VTCN1, ICAM3, THPO, DSG2, LIFR, ADAMTS1, S1PR3, LRFN1, CD74, IGLON5, UCMA, ADAMTS3, PLA2G5, RAC1, SDC3, C17orf58, CLCN6, LILRB1, GPIHBP1, PHB2, ECM1, PCDH17, ADAMTS4, TAS2R16, KCNN2, ANTXR2, STAB1, CNTF, WNT3A, TMEFF1, CCR7, IL13, CAV3, ANXA11, DMP1, ACKR4, GP6, VWC2, IL1R2, ROBO4, FAM3B, PICALM, CLEC2D, UNC5D, GRIA2, ICOSLG, PLOD3, COL4A4, ACVR2B, C1QTNF1, TGFBR3, C1QTNF3, TRPM8, MSMP, SRGN, CAPN5, SIGLEC6, KIAA1549, VCAM1, ASPN, SEMA4A, DNASE1L2, CD96, ADAMTS7, MMP23B, FOLR1, HAPLN4, ENAM, LGALS8, SLC2A4, FLT3, C6orf15, CFI, TNFSF11, GALNT1, ITGB7, HCFC1, B4GALNT1, HSP90B1, IL31RA, PDGFA, NT5E, GP2, KNG1, KIR2DS4, TNFRSF12A, VWA1, IL4R, GZMA, ARSK, ADTRP, NTN1, TNFRSF11B, CRISP3, BSG, CD1D, DKK1, S100A4, ITGA6, IL13RA2, MMP27, CRLF2, FZD5, COL5A2, TAC3, MS4A2, IFNAR1, S100A13, PLVAP, GRIN2A, IGFBP4, VASN, ADAMTS16, CD69, SERPINA10, C5AR1, CD3E, RNPEP, TINAGL1, SMPDL3A, TSPAN33, ALPG, FAM3C, CD52, SPOCK2, BTD, CHL1, TG, QSOX1, MMP24, TFPI, CDH17, TSKU, ADAM9, NRG1, ITGA7, SLAMF6, BST1, F2, HTRA3, CHI3L1, SLC2A1, SPOCK3, CSPG4, SEMA3E, WNT2B, ITGB5, DKK2, GCNT1, FZD6, ZP2, BCL2L1, CST6, SFRP2, ANXA1, IRAK1, MOXD1, SPATA20, CTSD, HRG, COL15A1, SLC26A9, SYT4, TXN, IFNA1, BTNL3, BMP1, CPD, F11R, ITIH3, BMPR2, ICAM2, ACAN, MPZL1, HHLA2, ABCC2, CCL8, SLC11A2, KCNE1, MXRA7, SGCB, SDC4, LOXL1, EPX, LY6K, FGF1, MAP2, MEGF6, IL17B, SLC7A5, LTBP4, HSPD1, IL15RA, ABCG1, GLB1, GLA, H3-7, PRSS35, OCM2, FGL2, TMSB4X, PTK2B, SLC1A4, DHH, MST1R, MADCAM1, TNR, NYX, ZP1, TXNDC16, EFNB1, LGI4, AXIN2, ACVRL1, ERBB3, VWA2, F2R, BGLAP, NPTN, PRDX4, FZD3, TNFRSF13B, ITGA5, SFTPB, CD70, ART4, CLEC4M, HRAS, CD2, OCLN, PRSS2, ABCC5, SBSN, TNFRSF17, FBN2, TIE1, PIBF1, VIT, RER1, COL11A1, OLFML3, HLA-DPA1, NELL2, FGF22, ATP6V0A2, CLIC4, ADAMTS5, CRISPLD2, GPR37, HPSE, FGF7, LAMA3, EDN2, TFR2, IL17RA, SPON2, DLL4, ANGPT1, UNC5A, CXCR3, TMEM102, AMBP, ELANE, HAPLN2, CPA3, PRSS12, CXCL16, SCARA3, SOD3, SLC9A1, CCL19, CFTR, COL14A1, KCNJ5, MFAP1, MMP17, ADAM10, CD63, GPRC5B, LAMA1, OTOL1, CCDC126, THEM6, ADAMTS9, PTPRJ, COL3A1, AQP1, PLG, MYD88, SERPIND1, FABP5, SERPINB6, GP1BA, ADAMTS19, PCYOX1, TRAF6, GHRHR, LRPAP1, MRGPRX1, LAMP5, IL3, FCGRT, WNT10B, MFAP5, NRAS, ROS1, PIGR, RNF149, DCN, GLG1, EPHA1, BTNL9, PF4, IL37, CELA3B, KLRC1, ABCG2, TMPRSS2, NAMPT, WIF1, CCL4, SGK1, ITGAM, CES1, IL9, CP, NDNF, ORM2, PRAME, LAMC3, LRRTM3, ITGAD, MMP20, SLC22A11, TNFRSF10D, SERPINB1, THBS2, CXCR2, ITIH5, CFP, MAN2B1, LY6G6D, IGSF5, ADCYAP1R1, OSCAR, TGFB2, HLA-DQB1, FGF23, TIMD4, GAS6, HSD17B12, LGI2, EZR, SEMA6D, STAB2, WNT4, CYP2W1, ITGB2, MISO1, CFC1, MPL, IL12RB1, LYVE1, FZD10, PDCD1, ALPL, IL17F, NOTCH2, CFL1, SEMA4C, HLA-C, CRYGC, IL1RAP, ERAP2, ZP3, BTN3A1, TACSTD2, XIAP, RHD, WNT6, PDGFRA, CHRD, AREG, PINLYP, CFH, GDF9, SOST, PDCD1LG2, MAP2K1, ORM1, EPOR, APOA1, COL21A1, HSD17B11, C18orf54, HSPA8, PRND, NPTX1, CFB, IGFBP7, ASIC1, PCSK1N, SAA1, COCH, TFF3, FCER1A, DMD, COL6A6, EPHA4, CCR5, ADIPOQ, CLEC14A, ANGPTL2, NOD2, SPAM1, JAK1, PDGFRB, FERMT2, LGMN, CD40LG, CNTNAP2, SEMA4F, ANXA8, LRP5, TGFBR1, CLEC5A, MMP14, IZUMO1R, SLC1A3, KCNK2, HSPA2, PROCR, FSTL1, ALPI, LTBP2, OLFM3, TNFRSF14, BMP7, WNT5A, CD3G, SEMA6C, AXIN1, IGFL2, CD5L, THBS4, BMP10, FCGR2B, TGM4, SERPINB5, BCAN, COL6A5, SERPINA3, IL6R, CXCL2, CUTA, BMP6, COL4A1, FBN1, TSLP, TLR7, LINGO3, CD36, B3GAT1, MMP3, CDH8, ARSJ, LRP6, CLSTN1, BMP3, RETN, S100A8, BTN3A3, EPGN, SCPEP1, CHGA, ECE1, NPR1, CLSTN2, LILRA5, PDPN, EBI3, CLEC3B, IDO1, AGER, PCDH15, S100A11, OGN, PCDHA1, RHOC, ENPP1, ITGAV, SEMA3B, SPARCL1, CXCR5, CD8B, KLRD1, ITGB6, CDC42, TNFRSF21, REN, FCRL5, ASTN1, DIP2A, IL12RB2, TMEM123, HAVCR1, MDK, EMILIN2, FCRL3, CD1C, BTRC, HNRNPM, TPSB2, CD4, FZD9, EFNB2, CDK4, AIMP1, FREM3, CHRNA1, CXCL9, EGFL6, CCR2, KCNA5, ADRB2, ADAMTS2, CYTL1, NRP1, RAB4A, MTOR, ITGA3, LGI3, FGFBP3, LAMA4, CCR10, IFNAR2, NAV2, SLC7A11, COL23A1, TGM3, CD83, ILK, KIT, WAS, C5orf46, SEMA4B, CKLF, P2RX1, NUCB1, MMP19, FLT1, NES, FLT4, LMAN2, S100B, MEP1B, CCR6, HSP90AB1, HPR, CUBN, ANGPTL4, EMID1, ADAM12, ITIH4, CASP9, ADORA1, B4GALT1, FUT4, KLRK1, SLCO4C1, EPCAM, C1QTNF12, ATP1B2, ALCAM, C4B, TYK2, GFOD1, THBS3, EPHB2, ACVR1B, GLDN, ST3GAL1, FBLN1, MCL1, PTPRG, SIGLEC9, IKBKG, BMP4, CGREF1, ABCA1, HPX, ROR1, IRS1, APLP1, PTPRM, PHOSPHO1, EGFLAM, L1CAM, JAG1, CACNG4, MYO18A, STX1A, GMPPB, ST6GAL1, SLC5A1, MMP21, HLA-B, FGA, POMGNT1, ACTA1, KIR3DL1, KISS1, LAMC1, TLL2, DLL1, IL6ST, SEMA6B, DSG3, EDNRA, NTS, PKD2L1, CLEC11A, ENPP3, CD302
Column: 41467_2024_47649_MOESM4_ESM.xlsx-S1C-Supplementary_Table_S1C

Genes (37): SEMA6D, IMPG2, COL6A3, POSTN, FGF8, EPHA3, LRRC15, WNT5A, SEMA4F, VCAN, TGFB2, COL11A1, LAMA1, KITLG, BTC, CDH8, NRG1, ENPP3, MMP16, TNFAIP6, IBSP, COL26A1, SEMA3A, GRP, MET, LUZP2, FN1, CDH4, MMP13, AMOT, COL20A1, CHRNA7, TEX14, TNC, TREM2, FRAS1, COL9A1
Column: 41467_2024_47649_MOESM9_ESM.xlsx-Figure_2-Gene; 41467_2024_47649_MOESM9_ESM.xlsx-Sup_Figure_2-Gene

Genes (62): ADAMTS7, MMP11, FBN1, LYN, THSD4, GPC2, MMP9, LOXL4, PTPN11, CXADR, ASTN1, LAMA3, ADAM17, SMOC1, PCDH15, CHL1, CPD, RELN, CP, FAP, FBN2, ADAM19, GPC3, NRCAM, LOXL2, COL13A1, LOX, ENTPD2, OLR1, COL2A1, FAM20B, DPP4, PHOSPHO1, SULF1, CDH19, HMCN1, COL11A2, PAPPA, KLK6, MELTF, NTN3, PCSK6, SMPDL3B, FREM2, CDH10, BTN2A2, CCL25, AGRN, TNR, ITIH2, NID2, CDH15, COL23A1, GPC4, ADAM10, CDH11, NAV2, CLSTN1, GPC6, CD109, QSOX2, RTBDN
Column: 41467_2024_47649_MOESM9_ESM.xlsx-Sup_Figure_3a-Gene; 41467_2024_47649_MOESM9_ESM.xlsx-Sup_Figure_4a-Gene

Genes (58): DLK1, AMPH, HEG1, SORL1, IL1RAP, PDGFRA, SEMA6A, ITGA4, CHRNA4, SPA17, OLFML2B, IL2RB, NPTX1, MAN2A1, ENPP1, TGFB3, FYN, LRP2, SCUBE3, PTPRG, NPTX2, GFRA1, MSR1, GNAQ, ABCA1, LRP8, KDR, PDCD1, ITGA6, GFRA2, CLCN3, TFRC, CEP55, IGF2, SEMA3C, TNFRSF11B, PDGFC, PROM1, SYT4, FNDC5, ASPN, PICALM, DAG1, ACAN, ITGAV, LIFR, CD83, THSD7A, CDH2, FGF2, IL6ST, INSR, DBH, LDLR, PMEL, SCNN1G, CD276, KIT
Column: 41467_2024_47649_MOESM9_ESM.xlsx-Sup_Figure_3b-Gene; 41467_2024_47649_MOESM9_ESM.xlsx-Sup_Figure_4b-Gene

Paper: PMC11068777
